Paper: PMC9652109
Source: Rummagene, which extracts columns of genes from supplementary tables. Genes are given as human symbols even where the study used another organism, and not in the table's order.

Column: hmg-2022-ce-00087_cruz_supplementary_tables_ddac132.xlsx-Table_S3-Unnamed_17
Caption: SCOURGE study, 11 939 COVID-19 positive cases were recruited from 34 centers (Supplementary Material, **Table S1**)  Click here for additional data file
Genes (6): FYCO1, IFNAR2, LZTFL1, SLC6A20, TLE1, XCR1

Column: hmg-2022-ce-00087_cruz_supplementary_tables_ddac132.xlsx-Table_S6-Unnamed_18
Caption: SCOURGE study, 11 939 COVID-19 positive cases were recruited from 34 centers (Supplementary Material, **Table S1**)  Click here for additional data file
Genes (8): AQP3, ARHGAP27, CCR3, FYCO1, IFNAR2, LIMD1, LZTFL1, XCR1
